Source: Rummagene, which extracts columns of genes from supplementary tables. Genes are given as human symbols even where the study used another organism, and not in the table's order.

Genes (87): NUCLEOLIN, RCC1, SLC10A3, SNX3, BTG1, SHC1, AHSA1, ASPH, NETO2, SLC12A4, FNTA, ZNF629, PYCR1, RBCK1, HDGF, GCLC, GPSM2, PKMYT1, ACBD6, TCEA1, KCTD15, TAP2, PVR, KPNA4, KIFC1, STX6, RIPK2, SEC63, MORC2, RRS1, LRRC59, ARPC5, TFAP4, CKAP4, HSP90B1, PDIA5, PRCC, GALNT2, UCK2, CDCA4, QSOX2, WWC1, COPA, CCT3, SF3B4, ZNHIT6, RMND5A, CERCAM, ADIPOR1, MRPL9, CCNF, AFAP1, EXOSC3, KHSRP, NUMBL, UBQLN4, RHEB, UBAP2L, XPOT, AATF, TFE3, SLBP, PABPC4, CDC73, E2F1, POLR3D, HMGA1, SERPINH1, SLC35A2, SERP1, DNMT1, PPM1G, SEC61A1, CRTC2, GORASP2, PARP1, ACTR3, RUSC1, GNB5, MPZL1, HNRNPC, PLK1, CAPN1, ENAH, PCGF6, RAD51, ERLIN1
Column: tcr-13-11-6364-supplementary.pdf-0-Gene

Paper: PMC11651807
